Paper: PMC12465985
Source: Rummagene, which extracts columns of genes from supplementary tables. Genes are given as human symbols even where the study used another organism, and not in the table's order.

Column: 13287_2025_4617_MOESM1_ESM.docx-0-Genes
Genes (6): ARG1, BGLAP, BMP2, IBSP, IL10, MRC1
